Source: Rummagene, which extracts columns of genes from supplementary tables. Genes are given as human symbols even where the study used another organism, and not in the table's order.

Genes (67): STAC2, EVPL, PROSER3, NEXMIF, DDA1, C2CD4C, PCP4, LOC102724594, PBX4, ZNF845, TTC19, ARHGAP36, ZNF468, ZFP92, FGF13, PMEPA1, GPRASP1, JSRP1, MACROD2, AP1B1, RBBP7, PORCN, MAGEE1, NUDT10, L1CAM, EPB41L1, PPP1R3F, CARM1, GATD3, AMER1, CCDC157, TMEM191B, ACTR5, PYGB, TMEM38A, GALR1, AP1M1, ZNF331, FXYD7, ARHGAP35, SPIN3, TIMM8A, SMPX, FRMPD4, CDKN2D, GRB2, PIM2, ZNF546, RAB27B, ACOT8, SNPH, DGCR2, ZSWIM9, EPS15L1, KLK10, ZGLP1, LRRC4B, PKNOX1, MPPED1, DBP, RHOXF1, RBFOX2, LIN7B, PJA1, CASK, RTTN, HRH3
Column: elife-70779-fig8-data2.xlsx-Raw_enrichment_results-Unnamed_2270
Caption: of the adjusted p-value of each term. See also Figure 8—source data 1 and **Figure 8—source data 2**  Enrichment results of the genes in the consensus module (colored ‘turquoise’)

Genes (67): ZXDB, CBLN2, FOXRED2, MBTPS2, FBXL20, C19orf73, ZNF845, KCNG2, DNASE1L1, RPS6KA6, IGLON5, GPRASP2, LINGO3, PPP1R16B, SIN3B, OTUD5, NANP, YIPF2, ATP2B3, GTPBP3, STK26, EPS15L1, USP27X, MAGEC3, MYADM, ARMCX1, RAB22A, ZNF331, KRABD4, ZNF780B, FKBP1A, RBM11, SULT4A1, PCSK2, ZNF93, NPHS1, PRDM15, GALR2, ST8SIA3, RNF215, NALF2, SLC35E1, TMEM143, U2AF1, NEFH, DLGAP4, CABLES2, ZSWIM3, NPAS1, EBP, AIRE, SHC2, CLTCL1, ZDHHC15, SHANK1, CA11, ASB12, CARM1, REPS2, CENPV, DGCR6, PRPS2, NUDT11, TMEM255A, DMKN, EVPL, FDX2
Column: elife-70779-fig8-data2.xlsx-Raw_enrichment_results-Unnamed_2271
Caption: of the adjusted p-value of each term. See also Figure 8—source data 1 and **Figure 8—source data 2**  Enrichment results of the genes in the consensus module (colored ‘turquoise’)

Genes (68): HAS1, APOOL, GALR2, VAPB, FUT1, SEC14L4, SYNGR4, KIRREL2, TBC1D25, BBC3, MED26, TFF3, GRIPAP1, TRAPPC2, ZNF331, CFAP410, BEX1, PNCK, PPFIA3, DLG3, CTSA, MAGEE2, NDRG3, NEUROD2, PNPLA5, THOC5, RRP1B, PTCHD1, TIMM29, PRKCG, CLTCL1, GNB1L, SLC35E1, GID8, PDE4A, RNF157, GPRASP3, NETO1, YIPF2, HS6ST2, ZNF780A, SLC66A2, SLITRK4, NHS, SLC9A7, TPX2, ZC4H2, MADCAM1, MYADM, C1GALT1C1, GDI1, NUDT10, ZNF682, ARMCX3, BFSP1, NEDD4L, NRIP1, UPK1A, OCEL1, GSPT2, AMER1, UNC13A, SIRPA, CACNG2, KLK5, TMPRSS9, SACK1D, ZNF287
Column: elife-70779-fig8-data2.xlsx-Raw_enrichment_results-Unnamed_2272
Caption: of the adjusted p-value of each term. See also Figure 8—source data 1 and **Figure 8—source data 2**  Enrichment results of the genes in the consensus module (colored ‘turquoise’)

Genes (67): KLK10, MYADM, SEC14L6, AR, CACNG8, SEPTIN5, TIMM29, HCN2, CDKN2D, ZNF711, PNPLA3, NOP56, TOP1, NUDT11, WDR13, ZNF430, CDK16, RAB9B, SLC17A7, ZNF649, TFE3, POLR3F, SLC12A5, MAP1S, NIPSNAP1, GNG7, TULP2, PGAP3, RBFA, CLTRN, BABAM1, RAI2, GNAS, ACOT9, TMEM38A, MEIS3, PROSER3, DSN1, ARMCX2, XKR7, PDZD4, MAP3K10, MAGED4B, GRIN2D, AFF2, TRPM2, PRPSAP1, RNF157, SMARCA4, CACNG7, CHRNA4, GPC3, CCDC144A, GRIA3, ZNF407, MAGEE1, GRP, LRFN3, MED26, RTL10, ZMYM3, ASB12, PVALB, PDXK, SLC37A1, G6PD, USP25
Column: elife-70779-fig8-data2.xlsx-Raw_enrichment_results-Unnamed_2273
Caption: of the adjusted p-value of each term. See also Figure 8—source data 1 and **Figure 8—source data 2**  Enrichment results of the genes in the consensus module (colored ‘turquoise’)

Genes (68): AP1S2, SIN3B, TM9SF4, BLCAP, SCML2, PTPRT, IKBKG, HPRT1, SCAF1, KCNQ2, SYNE4, PWWP3B, CHM, SMARCA4, AR, ZNF493, DIRAS1, ABHD8, SLC8A2, CARM1, PTPRA, WDR4, ZCCHC18, PARVB, PRPSAP1, ATRX, GNB1L, PRKCG, ZNF615, INSL3, EDN3, PLD6, GPR173, NPHS1, PJA1, CABP7, PDK3, L1CAM, NHSL2, PTGR3, XIAP, SUMO3, IDS, MC4R, PSMD3, GATD3, KCNJ14, CCDC120, ZNF41, DHDH, BEX5, POLRMT, KCTD17, CDH22, MBOAT7, TTC9B, CACNG8, SLC24A3, ARVCF, PCSK1N, ADNP2, UBE2O, TMEM38A, GSPT2, SPC24, NCAM2, INPP5J, IGLON5
Column: elife-70779-fig8-data2.xlsx-Raw_enrichment_results-Unnamed_2274
Caption: of the adjusted p-value of each term. See also Figure 8—source data 1 and **Figure 8—source data 2**  Enrichment results of the genes in the consensus module (colored ‘turquoise’)

Genes (67): DRG1, OCEL1, SYAP1, PKNOX1, PPP2R1A, CCNP, UBE2O, APP, CDKL5, VSIG10L, MBOAT7, GALR1, LANCL3, PJA1, KIF3B, THOP1, MSL1, AIRE, RAB3D, MAGED1, SULF2, DKC1, NNAT, FLCN, TMSB15A, TANGO2, CACNG7, TSPYL2, EEF1A2, WDR45, LHB, YIPF2, SLX9, C2CD4C, NALF2, RTL6, SYN1, CCDC157, TMPRSS6, NAA20, LSM14B, RTL5, PRMT1, SPC24, DDA1, CYGB, CYTH2, TMEM185A, DNASE1L1, FGF22, SRSF6, RTL8B, KCNN1, NAP1L3, LILRB5, RNF152, SMARCA1, KPTN, PGK1, UBOX5, RNF128, CLIP3, RTL10, SLC35A2, ZNF681, SIN3B, KIRREL2
Column: elife-70779-fig8-data2.xlsx-Raw_enrichment_results-Unnamed_2275
Caption: of the adjusted p-value of each term. See also Figure 8—source data 1 and **Figure 8—source data 2**  Enrichment results of the genes in the consensus module (colored ‘turquoise’)

Genes (67): PIM2, CCDC188, RPS6KA6, PDHA1, EIF4ENIF1, IQSEC2, TIMM29, INSM1, VSTM2L, ADARB1, FASTKD5, NUP50, DLG3, HAS1, TNFRSF11A, XK, RAPGEFL1, CFAP410, ARVCF, ZNF554, HSFX1, OCRL, KCNB1, L3MBTL1, MAGIX, CYGB, ELK1, ZNF529, MXRA7, RTL8C, GPRASP1, CPT1C, PALM, FAM133A, GTPBP3, PLPPR2, CACNG8, MPP1, KCNG2, RNF215, SHC2, LENG9, RAB3D, PRPS1, ADAMTS5, LRFN3, OCEL1, NALF2, C20orf203, PLD3, MED9, BABAM1, SSTR3, VSTM2B, U2AF1, ATP6AP1, SS18L1, STMN3, LMTK3, ZNF541, LIN7B, MAGED4B, CITED1, RBBP7, MAST3, ZNF610, TBC1D8B
Column: elife-70779-fig8-data2.xlsx-Raw_enrichment_results-Unnamed_2276
Caption: of the adjusted p-value of each term. See also Figure 8—source data 1 and **Figure 8—source data 2**  Enrichment results of the genes in the consensus module (colored ‘turquoise’)

Genes (67): DIAPH2, ZNF528, GDI1, AP2A1, RRP1B, HRH3, JMJD6, RTN4R, GPRASP2, ZNF630, PPFIA3, DLG3, OTUD5, UNC13A, ZNF556, FAM156A, SYNE4, NLRP2, SMARCA4, TOX2, CD99L2, COL6A1, SLC32A1, SMIM10L2B, XPNPEP2, SYP, FGD1, SH3KBP1, HDX, ELFN2, LZTS3, DNAJC5, SUMO3, NAPB, RAI1, ZMYM3, REPS2, RAB39B, MXRA7, PTGIS, TSC22D3, ZSWIM9, ZNF649, GTSE1, HIPK4, SEC14L4, TANGO2, PLPPR2, RWDD2B, C19orf12, CDH7, TSPAN7, ELAVL3, SLC66A2, MADCAM1, MISP, SPHK2, ZNF382, PRPS1, PISD, ABHD8, DNMT3B, BABAM1, MBOAT7, PIK3R2, PABPC1L2B, WIPF2
Column: elife-70779-fig8-data2.xlsx-Raw_enrichment_results-Unnamed_2277
Caption: of the adjusted p-value of each term. See also Figure 8—source data 1 and **Figure 8—source data 2**  Enrichment results of the genes in the consensus module (colored ‘turquoise’)

Genes (67): TMEM143, PCDH19, PLPPR3, CERK, NECAB3, SLX9, ZMYM3, TMLHE, MFSD11, PDXK, ELAVL3, HCN2, MAP7D2, ZNF74, GDAP1L1, ZNF512B, PDXP, ZNF711, ACSL4, UBL4A, ATF5, CABLES2, JMJD6, CCT8, GRIPAP1, GPR173, ZNF653, LILRB5, PRR14L, ZNF28, NONO, SLC17A7, MAP1S, ABHD8, ALKBH6, SMIM10L2A, RTN4R, FTSJ1, DDRGK1, ACTR5, ZNF567, CACNA1F, CDC6, ATP6AP2, ZNF615, RAI2, ARHGAP36, TSC22D3, SYNDIG1, TOM1L2, SPC24, SLC35E4, ZNF57, GABRA3, B4GALT5, PABPC1L2A, RBFA, SPTBN4, DBP, GPRASP3, GP6, CCNE1, TMX3, TRO, RAB3A, DDA1, SPATC1L
Column: elife-70779-fig8-data2.xlsx-Raw_enrichment_results-Unnamed_2278
Caption: of the adjusted p-value of each term. See also Figure 8—source data 1 and **Figure 8—source data 2**  Enrichment results of the genes in the consensus module (colored ‘turquoise’)

Genes (66): ZNF829, DEPDC5, GTPBP3, ZNF653, STK26, ACSL4, AZU1, RDH13, SCML2, GID8, TBC1D22A, PPP1R3F, ADARB1, APMAP, NONO, TSHZ3, TIAM1, MFSD11, NHSL2, ZNF74, DDA1, MAP1LC3A, SAMD10, FUT1, USP51, G6PD, GATD3, GID4, KRT222, BCAS4, OSBP2, RAB3D, CHM, GCAT, NAP1L2, SYNGR4, TRMT2B, MGAT5B, LTBP4, SLC9A6, ZNF77, ZNF468, PPP1R16B, CASK, PNMA3, FITM2, ZNF473, CLIP3, BEX1, ADNP2, TSPYL2, PPP2R1A, RTL9, TFE3, LENG9, PDE4C, ECSIT, PCNT, SCAF1, DNAAF9, INSL3, POLRMT, DOK6, SCARF2, EIF1AX, PORCN
Column: elife-70779-fig8-data2.xlsx-Raw_enrichment_results-Unnamed_2279
Caption: of the adjusted p-value of each term. See also Figure 8—source data 1 and **Figure 8—source data 2**  Enrichment results of the genes in the consensus module (colored ‘turquoise’)

Genes (67): UBQLN2, EBP, TCEA2, KRT23, ANKRD27, NUMBL, USP27X, GPC3, TTPAL, UNC13A, AIRE, DDX3Y, ZNF610, ZNF529, TCEAL1, PAK3, TAFA5, EPS8L1, CNKSR2, INPP5J, KCNJ14, NLRP2, ZNF875, ATRN, NAP1L3, KCNC3, MGAT5B, GGT7, GALR3, FGF22, IKBKG, CDKL5, CD226, TULP2, PRMT1, CHRNA4, GTPBP3, TLE6, ECSIT, MED16, ZNF845, PCBP3, PPP1R12C, ENTPD6, TK1, C2CD4C, CCDC120, ZNF441, DRG2, KCNN1, YWHAH, IL17RA, CDK16, IQSEC2, PNMA6A, TMEM35A, ADNP, SACK1D, PLPPR2, HUNK, KLHL22, SLC16A2, NHSL2, RTL5, SSBP4, SCARF2, AFF2
Column: elife-70779-fig8-data2.xlsx-Raw_enrichment_results-Unnamed_2280
Caption: of the adjusted p-value of each term. See also Figure 8—source data 1 and **Figure 8—source data 2**  Enrichment results of the genes in the consensus module (colored ‘turquoise’)

Genes (66): MAP1S, CPT1C, UNC13A, ZNF441, CLCN5, SPIN2B, PI4KA, KRT17, PANX2, CITED1, RTTN, TMEM121B, RFPL2, TBC1D25, PYGB, KCNQ2, GSS, COL6A1, MYO15A, EGLN2, MYADM, PKIG, ZNF382, DCX, GARIN5A, FAM133A, GP6, ADISSP, SYT5, CYTH2, R3HDM4, KLHL34, TRPC5, SHC2, DRG1, PALM, HPRT1, TDRD12, RLIM, DHDH, PPEF1, PNMA6F, TLE5, KLHL22, PGS1, MAST3, IDS, ANKRD54, ZNF69, PPP1R12C, ZNF569, OPRL1, CFAP410, WNK3, MIS18A, ZNF41, WDR45, RTL5, ELAVL3, MOCS3, TOP1, DRP2, ELL, ZNF528, TK1, DKC1
Column: elife-70779-fig8-data2.xlsx-Raw_enrichment_results-Unnamed_2281
Caption: of the adjusted p-value of each term. See also Figure 8—source data 1 and **Figure 8—source data 2**  Enrichment results of the genes in the consensus module (colored ‘turquoise’)

Genes (66): PPP6R1, MAP1S, ALKBH5, FGD1, SMPX, PRKCG, CYP2A6, SERPIND1, LHB, ZNF878, FAAP24, REX1BD, TMEM185A, LMTK3, ZNF28, GNA11, CBLN2, NEXMIF, FAAH2, PABPC1L2B, SYT5, TIMP2, HTR2C, NUDT10, SYN1, KCNG1, MPP1, URB1, SRSF6, MISP, LRRC4B, CITED1, SYP, CDC25B, PABIR2, KISS1R, ZNF570, KCNN1, ZFP92, RAB9B, ZNF653, SPATC1L, ZNF567, TRPM2, PI4KA, WDR13, TIMM8A, ZNF69, PEX26, SYN3, GINS1, KCNK15, PIK3R2, SLC16A8, EEF1A2, AP2A1, MADCAM1, HAP1, DIAPH2, PGS1, DENND6B, RDH13, LOC102724594, EIF4ENIF1, PDHA1, MMP24OS
Column: elife-70779-fig8-data2.xlsx-Raw_enrichment_results-Unnamed_2282
Caption: of the adjusted p-value of each term. See also Figure 8—source data 1 and **Figure 8—source data 2**  Enrichment results of the genes in the consensus module (colored ‘turquoise’)

Genes (66): MAGED2, SNAP29, AP5S1, PRR14L, PLPPR3, RAB3A, PPP1R3F, ZNF540, BAIAP2L2, ZCCHC18, ATP9A, ZNF468, HCN2, TIMP2, GLA, STMN3, NETO1, ATP2B3, ZNF829, ZNF563, CD99L2, CACNG7, ZNF630, PABPC1L2A, TUBA8, ECSIT, BRSK1, MAST3, TMEM59L, ZNF878, NANP, CELF5, IL11, KLHL10, LIN7B, PABPC1L2B, ZXDB, ZDHHC15, RIMS4, PPP6R2, CYP2A7, PCSK1N, L3MBTL1, LARGE1, PCNT, MIEF2, IL13RA2, CANT1, MMP24, GPATCH1, SHANK1, MBTPS2, KLHL13, SULT2B1, BRCC3, PCDH19, SH3KBP1, RBM11, INSL3, SUMO3, POLR2E, NUDT11, RTL8B, SYNJ1, EPS8L1, ATF5
Column: elife-70779-fig8-data2.xlsx-Raw_enrichment_results-Unnamed_2283
Caption: of the adjusted p-value of each term. See also Figure 8—source data 1 and **Figure 8—source data 2**  Enrichment results of the genes in the consensus module (colored ‘turquoise’)

Genes (65): TMEM184B, C19orf73, YWHAB, RADX, IL11, SLX9, B9D2, PDE4C, KCNN1, CACNG8, DEPDC5, CBARP, WDR44, ARHGEF9, KLK5, UQCC1, TOX2, TMEM191B, ZNF563, POLRMT, SBF1, KLHL13, PIK3R2, ZFP64, ZNF512B, EIF1AX, PTCHD1, MCTS2, PTGR3, ARMCX3, P2RX6, ZNF585A, IL17RA, MAGEE2, RAB39B, SMIM10L2B, CANT1, AZU1, DHPS, ZNF473, RBFOX3, TMEM35A, NAP1L2, PPP1R12C, FTSJ1, ZNF845, UBE2S, ACLY, NRIP1, TOM1, TVP23B, PANK2, FZR1, GSPT2, PABPC1L2A, SPHK2, USP27X, TRO, IFNAR1, GABRQ, WDR88, KLHL26, SLC35A2, PNCK, ZNF441
Column: elife-70779-fig8-data2.xlsx-Raw_enrichment_results-Unnamed_2284
Caption: of the adjusted p-value of each term. See also Figure 8—source data 1 and **Figure 8—source data 2**  Enrichment results of the genes in the consensus module (colored ‘turquoise’)

Genes (65): SLC7A4, SAMD10, RNF128, RBFOX3, SPAG4, ZNF875, DNAJC28, CBX8, SIPA1L3, FGF22, ATP1A3, MFSD12, PPFIA3, MAGED4B, WDR44, UBE2S, BEX5, ATRX, ZCCHC12, MED16, RASD2, ZNF628, USP25, MAPK8IP2, YWHAH, KCNC3, KCNJ4, ZNF385C, SYT5, MAGEH1, AMER1, PIM2, DGCR6, EFNA2, PORCN, FITM2, DBP, MBOAT7, ARMCX3, NSDHL, RPS6KA3, TMEM121B, TOMM34, TMLHE, KLK7, ZNF69, SMIM10L2A, GALR1, PCBP3, RAB3A, CYP24A1, ACOT9, SSBP4, XKR7, FBXW9, CHIC1, RNF24, MYADM, MAST3, SACK1G, CRTC1, DHPS, CLCN5, PDZD4, LRP3
Column: elife-70779-fig8-data2.xlsx-Raw_enrichment_results-Unnamed_2285
Caption: of the adjusted p-value of each term. See also Figure 8—source data 1 and **Figure 8—source data 2**  Enrichment results of the genes in the consensus module (colored ‘turquoise’)

Genes (66): SLC9A6, BRSK1, EIF2S3, PNMA3, SLC17A7, TMSB15A, TMEM191C, TTPAL, PIP5K1C, ELL, GPI, FUT1, PGRMC1, SPRY3, SLC16A2, GART, RFPL2, RBM12, TCEA2, JOSD1, UBE2L3, PDE4C, SHANK3, ARMCX2, PRKCG, GRIK5, KCNH4, R3HDM4, SPATC1L, CCDC106, CNKSR2, HOMER3, ZCCHC12, CBX8, TM9SF4, B9D1, ASPDH, OTUD5, PIGT, EBP, CACNG2, DNASE1L1, CHODL, ZNF628, ZNF878, TNPO2, ZNF569, CBX4, KCNG2, PIK3R2, FAM156A, KLK10, DOK5, ASB12, LENG9, PALM, SPIN3, ADRA1D, PWWP3A, NUDT10, FBXW9, PEX26, DPF1, DGCR2, PGK1, FRMPD3
Column: elife-70779-fig8-data2.xlsx-Raw_enrichment_results-Unnamed_2286
Caption: of the adjusted p-value of each term. See also Figure 8—source data 1 and **Figure 8—source data 2**  Enrichment results of the genes in the consensus module (colored ‘turquoise’)

Genes (67): RAB3A, KIF3B, RPS6KA6, EPN1, PHF20, PGRMC1, PNMA6A, PDK3, SPIN2B, TBC1D16, CACNG7, SUGP2, NUDT11, TSPYL2, CBLN4, IL11, PLPPR3, SLC66A2, TBC1D25, CCDC106, ZNF563, SSBP4, ARMCX5, NCAM2, KISS1R, PVALB, SCAF1, IGLON5, SLC5A3, PRNP, ZNF574, TNPO2, OPRL1, SYN3, ATP6V0A1, PRPS1, LRRC4B, ZNF570, CBX4, ACR, NKRF, ZC4H2, CLTCL1, KLHL34, FGF13, DNAL4, MAPK1, ZFY, UBE2L3, SPINT2, PDCD2L, TUBA8, SERINC3, APC2, RLIM, NLRP2, NEXMIF, TMSB15A, RTBDN, KCND1, TJP3, RNF112, WFDC2, ATP6AP1, PCNT, REX1BD, DHDH
Column: elife-70779-fig8-data2.xlsx-Raw_enrichment_results-Unnamed_2287
Caption: of the adjusted p-value of each term. See also Figure 8—source data 1 and **Figure 8—source data 2**  Enrichment results of the genes in the consensus module (colored ‘turquoise’)

Genes (65): UBE2S, MBTPS2, RTBDN, CACNG8, GP6, RBFA, ZXDB, COASY, GDI1, DEDD2, ARMC6, PNMA6F, ELL, ZDHHC15, UPF3B, TSC22D3, LHB, IL17RA, ZNF793, YPEL1, EPN1, KCTD17, WDR13, PDE4C, EPB41L1, LARGE1, FGD1, TBC1D16, CATSPERG, VSIG10L, GRIPAP1, LANCL3, GSPT2, ZC3H12B, C20orf203, POLR2E, KCNE2, ARMCX5, ZNF181, SYT3, AURKA, RBM11, ZNF711, SGSH, PPM1F, MATK, PRMT1, ZSCAN5B, PLCXD1, NPTXR, MAST1, SLC23A2, GPRASP1, TMEM191B, SEPTIN5, PKIG, SLC47A1, ACOT8, MCF2, DHPS, TMEM59L, AZU1, APP, PLK5, SEPTIN6
Column: elife-70779-fig8-data2.xlsx-Raw_enrichment_results-Unnamed_2288
Caption: of the adjusted p-value of each term. See also Figure 8—source data 1 and **Figure 8—source data 2**  Enrichment results of the genes in the consensus module (colored ‘turquoise’)

Genes (65): MAPK1, GGN, TMPRSS6, AKAP10, CHM, ADNP2, ZNF526, CHAF1B, REXO1, ASMTL, LDOC1, SHANK1, XK, ZSWIM3, ARVCF, PNCK, TFE3, DLGAP4, SLC25A42, ZNF30, MLX, SSBP4, RTL9, AR, MAST1, LIN7B, CDS2, PEX26, ZFR2, ZNF540, REX1BD, ZNF280B, CBX6, SLC26A11, HAS1, MAGED1, UPF3B, RNF113A, DNMT3B, PCSK1N, ARHGEF9, DDX3Y, EIF2S3, USP51, GPRASP2, KLHL26, DGCR6, ADAMTS5, KCNK15, NRIP1, MAGEE1, CPT1C, MBOAT7, FARSA, ZNF628, GPRASP1, UBL4A, CBARP, FBXW9, RDH13, MED16, ZSCAN5A, CSTF1, SGSH, TOM1
Column: elife-70779-fig8-data2.xlsx-Raw_enrichment_results-Unnamed_2289
Caption: of the adjusted p-value of each term. See also Figure 8—source data 1 and **Figure 8—source data 2**  Enrichment results of the genes in the consensus module (colored ‘turquoise’)

Genes (65): RASD2, HEMK2, TANGO2, ATRX, RNF113A, PDK3, LILRB5, TMEM59L, MAGEC3, CCDC106, CHGB, FAM209B, EFNA2, CBX7, RIMS4, CALR, USP22, C19orf73, CCDC120, RPS6KA6, ARSF, FAM156A, TNPO2, R3HDM4, SPRED3, USP25, NDRG3, CTSA, GPRASP3, FARSA, C2CD4C, TUBA8, PIM2, FXYD7, BORCS8, SIM2, UBQLN2, GSK3A, AP2A1, ELL, C1GALT1C1, AMER1, CRTC1, ZNF582, PDZD4, UTY, PAK3, KLK5, RSPH14, G6PD, DIAPH2, GPRASP2, DYNLT3, PPM1F, DGCR2, SSTR3, ZNF649, ATCAY, KLF16, ENDOV, NALF2, NECAB3, RETREG3, SLC26A11, EPS8L1
Column: elife-70779-fig8-data2.xlsx-Raw_enrichment_results-Unnamed_2290
Caption: of the adjusted p-value of each term. See also Figure 8—source data 1 and **Figure 8—source data 2**  Enrichment results of the genes in the consensus module (colored ‘turquoise’)

Genes (65): YWHAB, LENG9, DMKN, RWDD2B, PGK1, PAFAH1B3, APOOL, TMEM191B, CSNK1G2, HLCS, MAP1LC3A, APC2, CHODL, PPP1R12C, TAB3, RTBDN, CALR, AFF2, L1CAM, SYNGR1, ZNF615, GNAZ, GCAT, TRPC5, CLTCL1, TMSB4Y, SIPA1L3, ZNF667, ENDOV, GRIA3, TMEM255A, ZC4H2, KLHL26, RAE1, TSPAN7, REX1BD, KISS1R, ATF5, ZNF280B, ZNF335, IKBKG, NMRK2, TSPYL2, RBFOX2, KLK7, PPFIA3, RAD23A, DLG3, CAPN12, BEX1, WDR45, HOMER3, KCNJ12, NPTX1, DSN1, SHC2, OTUD5, NCAN, TRMT6, PCDH19, CCDC188, SHROOM2, SPIN3, EPN1, TUBG1
Column: elife-70779-fig8-data2.xlsx-Raw_enrichment_results-Unnamed_2291
Caption: of the adjusted p-value of each term. See also Figure 8—source data 1 and **Figure 8—source data 2**  Enrichment results of the genes in the consensus module (colored ‘turquoise’)

Genes (66): DYRK1A, KLK10, NPTX1, DPF1, GGT7, SLC12A5, XK, RPTOR, IQSEC2, NOS2, ZSCAN5B, ZNF473, UPK1A, GNAZ, ZMYM3, BCR, FOXRED2, MGAT3, BTBD2, SEPTIN5, CCT8, GRIPAP1, GALR3, HNRNPL, MADCAM1, RAD23A, HAPLN4, SRC, LRRN4, C1GALT1C1, TCEAL1, TMEM185A, PMEPA1, NCAM2, ZC3H12B, MAGIX, DNASE1L1, ZNF470, DKC1, EEF2, PPP2R1A, SUGP2, HCCS, PRR19, TUBG2, PLK5, RPS6KA6, NACC1, DGCR6, SPIN2B, TMEM59L, NLRP2, RAB40A, ZFP28, CRTC1, ATP6AP2, ZNF711, SLC17A7, SYT5, RTN4R, MAST1, HTR2C, POLR2E, TOMM34, XIAP, TRMT2B
Column: elife-70779-fig8-data2.xlsx-Raw_enrichment_results-Unnamed_2292
Caption: of the adjusted p-value of each term. See also Figure 8—source data 1 and **Figure 8—source data 2**  Enrichment results of the genes in the consensus module (colored ‘turquoise’)

Genes (65): ZNF582, MPP1, DCAF12L2, CACNG2, DGCR2, NALF2, TFE3, PPP6R1, MIEF1, ZXDB, TMEM35A, ANKRD54, APP, DIAPH2, ZBTB7A, IL13RA2, CASK, HCN2, KLHL26, NACC1, WNK3, GGN, CDH22, HSFX1, KCNC3, SYP, SCAF1, GSS, ZNF610, DRICH1, MSL3, NLK, CBARP, PROSER3, FARSA, REXO1, DYNLT3, BLCAP, TM6SF2, BAIAP2, ZNF470, IGSF5, RINL, ZNF74, NONO, RAB22A, BCR, SMIM17, TCEAL1, ATP6AP1, GRIA3, ARMC6, CCR10, TMEM145, BMP2, RPTOR, GP6, GRIK1, GNB1L, KCNS1, IER2, HDX, AP3D1, HOMER3, HAS1
Column: elife-70779-fig8-data2.xlsx-Raw_enrichment_results-Unnamed_2293
Caption: of the adjusted p-value of each term. See also Figure 8—source data 1 and **Figure 8—source data 2**  Enrichment results of the genes in the consensus module (colored ‘turquoise’)

Genes (65): ZNF528, TMX4, BRSK1, GARIN5A, NPHS1, PRMT1, ARMCX1, FBXO27, PIGT, VAPB, SPRED3, ZNF649, MEGF8, MMP24OS, TIAM1, JSRP1, SUGP2, ZNF835, PVALB, CCDC120, KLHL13, TP53RK, FGD1, ARHGEF9, CRTC1, NNAT, ZNF667, CACNA1A, RTL10, IER2, GDI1, CLTCL1, YJEFN3, BRCC3, PRPS2, EFNA2, VPREB3, CALR, NHSL2, KLF16, SLC9A7, SLC25A42, PVALEF, CACNA1F, RDH13, SCARF2, HEMK2, DRICH1, CREB3L3, BAIAP2, TMEM97, POLRMT, RAB9B, SMARCA1, EIF3L, SYTL5, DCAF12L2, CACNA1I, CD99L2, DLG3, CNTNAP1, PCDH19, PRDM15, APOOL, SMIM17
Column: elife-70779-fig8-data2.xlsx-Raw_enrichment_results-Unnamed_2294
Caption: of the adjusted p-value of each term. See also Figure 8—source data 1 and **Figure 8—source data 2**  Enrichment results of the genes in the consensus module (colored ‘turquoise’)

Genes (63): TRAPPC2, RTL5, ADSL, CNFN, RYR1, ZCCHC18, FSCN2, ZNF615, LRFN1, VSTM2L, FGF22, OCRL, ARMCX2, VMA12, TFF3, WDR45, CACNA1A, MAGED2, SEPTIN5, PEG3, HUNK, EPS8L1, PPP1R3F, CSNK1G2, ZMYM3, IL11, APC2, ZSWIM4, CDK16, BECN1, SULF2, PI4KA, TMLHE, ARVCF, PVALEF, RAD23A, GNAS, TRMT2B, ANKRD24, SLC16A8, ZNF711, CPT1C, PLCB1, KIRREL2, ZNF534, TSPAN7, ASPDH, KCTD17, BORCS8, WDR44, ZFP28, PRRG3, ARMC6, SLC2A11, MMP24, LINGO3, WFDC2, CILP2, UBL4A, RWDD2B, ZNF835, AMER1, HOMER3
Column: elife-70779-fig8-data2.xlsx-Raw_enrichment_results-Unnamed_2295
Caption: of the adjusted p-value of each term. See also Figure 8—source data 1 and **Figure 8—source data 2**  Enrichment results of the genes in the consensus module (colored ‘turquoise’)

Genes (64): LRRC4B, XPNPEP2, PAK5, ZNF749, CITED1, ZC4H2, PALM3, ZSWIM4, GLA, GNG7, TMEM184B, BEX5, PALM, PEG3, NAP1L3, MAGIX, PLK5, RADX, G6PD, NACC1, USP27X, BTBD2, TIMM50, UTP14A, SARM1, UQCC1, SHD, TANGO2, PHLDB3, GABRQ, USP11, ZNF28, NCAN, ARHGDIA, GNB1L, SSTR3, ACOT8, MIS18A, ATP6AP2, PTGES3L, SNAP29, MRTFA, CABIN1, EDN3, KCNB1, PPP2R1A, FSCN2, SPRY3, GLRA2, CCT8, LRFN3, UBE2S, SLC25A42, PPP1R12C, SLC37A1, AP2A1, TTI1, NHSL2, PBX4, MAGEH1, ZNF470, CAPN12, ZCCHC12, SUGP2
Column: elife-70779-fig8-data2.xlsx-Raw_enrichment_results-Unnamed_2296
Caption: of the adjusted p-value of each term. See also Figure 8—source data 1 and **Figure 8—source data 2**  Enrichment results of the genes in the consensus module (colored ‘turquoise’)

Genes (64): BORCS8, ADORA2A, PTGIS, MAFG, RTL5, ELFN2, ARHGDIA, AP3D1, RNF128, CASK, WDR4, SMIM17, UTP14A, IKBKG, HAPLN4, DIRAS1, VN1R1, ZNF628, ZNF41, SYT5, RUNDC1, SLC32A1, ZNF468, TBC1D8B, RTL10, NUDT10, P2RX6, FSD1, PALM3, ZNF14, ZFP92, KCNJ4, HNRNPL, REXO1, PRKACA, ZNF575, SHANK1, AP1S2, SYNE4, SNAP25, ARMC6, ATF5, MISP, PABPC1L2B, ZNF304, IER2, LSM14B, ZSWIM3, TMSB15A, ZNF610, ARMCX1, SELENOV, SYP, FAM133A, ZC3H12B, ZFY, RTN4R, PGRMC1, SLC25A14, MCHR1, USP51, GRIK1, URB1, SPAG4
Column: elife-70779-fig8-data2.xlsx-Raw_enrichment_results-Unnamed_2297
Caption: of the adjusted p-value of each term. See also Figure 8—source data 1 and **Figure 8—source data 2**  Enrichment results of the genes in the consensus module (colored ‘turquoise’)

Genes (63): DKC1, PABPC1L2A, ZNF549, PRPS1, ZNF835, CACNA1F, TIAM1, PDXP, FRMPD3, ADGRL1, NCAN, EID2B, FBXO27, CCDC106, PRKACA, RBM12, SS18L1, SYNJ1, ZNF93, PJA1, STEEP1, SLC25A42, ALKBH6, SLC25A17, ARHGAP36, ZNF749, PPP6R1, MAFG, PLPPR3, VAT1, ACTR5, SYAP1, ARMCX5, SYN1, GPRASP1, ZNF528, UNC119, NUDT11, PABPC1L2B, B4GALT5, KRABD4, XRCC1, SLC7A4, ARVCF, UPB1, UBQLN2, KLK5, ZNF845, DIAPH2, MYADML2, JOSD1, CTSA, KCNC3, ISM1, TM6SF2, JSRP1, CACNA1A, THOP1, MPND, ZNF74, KLF16, ATP2B3, PKNOX1
Column: elife-70779-fig8-data2.xlsx-Raw_enrichment_results-Unnamed_2298
Caption: of the adjusted p-value of each term. See also Figure 8—source data 1 and **Figure 8—source data 2**  Enrichment results of the genes in the consensus module (colored ‘turquoise’)

Genes (64): SLC1A6, ST13, ZNF549, ADGRL1, PNCK, GARIN5A, PHF20, LRFN1, PPP1R16B, SPATA2, TMSB4Y, ZNF74, YJEFN3, SCARF2, GSPT2, ZNF416, U2AF1, EPN1, ZNF554, CSNK1G2, PABPC1L2A, TSC22D3, BORCS8, BRSK1, NALF2, HAPLN4, ZSWIM4, KLK7, PRPS1, GPRASP1, AZU1, NKRF, HUNK, TMEM191C, CLIP3, MYADML2, UBXN6, SLC9A7, ZNF534, GPRASP2, DNAL4, PPP1R3F, SPIN3, MYADM, DYRK1B, PEG3, IFNAR1, REPS2, PIGS, LINGO3, SGSM1, TASP1, NOTUM, BRCC3, PCDH19, ZNF335, HRH3, STK26, FTSJ1, NAP1L2, GCAT, IRGQ, ZNF682, NBR1
Column: elife-70779-fig8-data2.xlsx-Raw_enrichment_results-Unnamed_2299
Caption: of the adjusted p-value of each term. See also Figure 8—source data 1 and **Figure 8—source data 2**  Enrichment results of the genes in the consensus module (colored ‘turquoise’)

Genes (64): SPIN2B, ZNF416, NAP1L2, GID8, NDUFAF5, IL11, TM6SF2, PORCN, GPRASP3, CSTF2, ACSL4, RRP1B, NPTXR, MED16, BCAS4, EPB41L1, ZIK1, SEMA6B, LYPD5, GPRASP2, AKAP8, KLHL22, SCARF2, CHIC1, USP27X, PSMC4, ZNF556, SLC1A6, RAC3, ZMYM3, BTBD2, UBE2L3, ALDOC, ZSCAN5B, SACK1D, ZNF529, ZNF304, ARL4D, TIMM50, ZNF28, PRKCG, TSC22D3, SEPTIN6, GALR3, DNAJC28, TMPRSS9, KDM5D, ZNF626, NOTUM, GRK3, NCAN, KLK10, PDZD4, PALM3, SLC12A5, ASPDH, RANGAP1, MAGED4B, RAB39B, MIS18A, NHS, CDK16, CILP2, HS6ST2
Column: elife-70779-fig8-data2.xlsx-Raw_enrichment_results-Unnamed_2300
Caption: of the adjusted p-value of each term. See also Figure 8—source data 1 and **Figure 8—source data 2**  Enrichment results of the genes in the consensus module (colored ‘turquoise’)

Genes (62): RTL9, PBX4, DLGAP4, PRKACA, ZNF749, YJEFN3, ADNP, ZNF582, FAM222B, ZNF468, TIPE1, IGLON5, R3HDM4, SEZ6L, GPC3, ANKRD54, GART, MACROD2, NONO, ZC3H7B, UPF3B, ZNF66, DUS1L, ZNF530, SELENOV, FAAH2, UBE2S, URB1, PDXK, GNG7, KLHL22, ACSL4, EBP, HAPLN4, AP3D1, SLC16A2, CACNG8, USP11, FAM156A, CLCN5, WIZ, PI4KA, ZNF546, RAC3, DUSP3, CBX6, LRRC4B, TRMT2B, ZNF45, ZNF57, TMLHE, AKAP8, RAI2, CHIC1, TOP1, BEX1, YPEL1, CHRNA4, ZNF382, L1CAM, CDH22, MOSPD1
Column: elife-70779-fig8-data2.xlsx-Raw_enrichment_results-Unnamed_2301
Caption: of the adjusted p-value of each term. See also Figure 8—source data 1 and **Figure 8—source data 2**  Enrichment results of the genes in the consensus module (colored ‘turquoise’)

Genes (62): PPM1F, ZNF567, ADGRL1, SYT3, RTL8B, TP53RK, HAS1, GATD3, VN1R1, RTL9, ZNF134, RLIM, CBX7, ZNF41, SLC5A3, PCSK2, RNF113A, DSN1, CILP2, PAK3, SPRY3, DIRAS1, DUS1L, ZNF667, EID2B, JSRP1, ZNF780B, MPP3, ZXDB, ZNF628, TM6SF2, TBC1D25, GPR173, TCEAL1, PTPRT, NUDT10, FASN, ZNF77, SCML2, ZNF430, AP1M1, SLC16A2, SLC16A8, PABIR2, SNAP29, NHSL2, ASPHD2, WIZ, ZNF14, KISS1R, FLOT2, ZNF845, KCNQ2, ZNF222, DNASE1L1, TMEM35A, MOCS3, TCP10L, PTPRS, PI4KA, TEF, MBOAT7
Column: elife-70779-fig8-data2.xlsx-Raw_enrichment_results-Unnamed_2302
Caption: of the adjusted p-value of each term. See also Figure 8—source data 1 and **Figure 8—source data 2**  Enrichment results of the genes in the consensus module (colored ‘turquoise’)

Genes (61): TLE6, PBX4, ZNF649, ZNF551, RTL5, ZNF780A, SYNJ1, HPS4, TINCR, AIRE, THOP1, LINGO3, DESI1, AP1M1, SYNGR1, TSPYL2, DYRK1B, DHRS13, KCNE2, CDKL5, WDR13, P2RX6, SRSF6, BAIAP2L2, SERPIND1, SLC1A6, KCNG1, ZNF280B, SHANK1, CCDC106, SRC, ZNF93, BFSP1, TIMM8A, SYN1, EEF1A2, CSNK1D, PAK3, POLR2E, ZFY, ATP6AP1, RTL8C, EPS15L1, ZNF331, RAB9B, RHOXF1, ZNF772, FASN, ZNF829, LILRB5, ZNF223, ZFP28, YJEFN3, NEXMIF, ARHGEF9, RTL8B, SULF2, HTR2C, MPP2, ZNF714, NUDT11
Column: elife-70779-fig8-data2.xlsx-Raw_enrichment_results-Unnamed_2303
Caption: of the adjusted p-value of each term. See also Figure 8—source data 1 and **Figure 8—source data 2**  Enrichment results of the genes in the consensus module (colored ‘turquoise’)

Genes (60): ZDHHC15, BLCAP, SMIM10L2B, KCNB1, TRPC5, MAP3K10, IFNAR1, SAFB, RSPH14, ZNF554, LENG9, RTL8C, LSM12, CHAF1B, FOXK2, L3MBTL1, ADSL, STMN3, ZNF154, CITED1, GLA, ZNF682, MYADM, GSPT2, CILP2, TLE5, ZNF615, EPN1, CBARP, SREBF2, TMPRSS9, SEZ6, ZNF235, PPEF1, CSNK1D, SNAP29, ZNF470, KLK5, TMEM255A, KAT14, CFAP410, ZNF585A, SLC7A4, PSMC4, MN1, SLC35E1, IQSEC2, ZNF416, AMER1, GDI1, ATP9A, ELK1, EPS15L1, ZNF14, TMEM184B, ZNF493, ZCCHC18, AKAP8, PCSK1N, IL13RA2
Column: elife-70779-fig8-data2.xlsx-Raw_enrichment_results-Unnamed_2304
Caption: of the adjusted p-value of each term. See also Figure 8—source data 1 and **Figure 8—source data 2**  Enrichment results of the genes in the consensus module (colored ‘turquoise’)

Genes (60): ZNF93, RADX, NNAT, ZNF626, DNAJC5, RAB40B, WDR44, TNFRSF13C, WNK3, DNAJC28, PABPC1L2B, FOXK2, HSD11B1L, P2RX6, KLK7, ZNF546, GNAZ, UBL4A, ASB12, EFNA2, KCNJ4, SMIM10L2A, MED26, ZNF233, PPP2R1A, SLC25A17, ZSCAN5B, SPATA2, HTR2C, TOX2, PITPNB, WIZ, SLC35E1, ZNF208, SMIM17, ZNF556, PDHA1, DDX3Y, ZFP64, ZNF671, ZNF875, C1GALT1C1, TMEM191C, GNG7, PBX4, POLR3F, PRKCG, MAGEE1, SUMO3, GIT1, FTSJ1, GNA11, G6PC3, PIM2, NLRP2, TTC9B, ZIK1, ARMCX1, MAGED1, SIM2
Column: elife-70779-fig8-data2.xlsx-Raw_enrichment_results-Unnamed_2305
Caption: of the adjusted p-value of each term. See also Figure 8—source data 1 and **Figure 8—source data 2**  Enrichment results of the genes in the consensus module (colored ‘turquoise’)

Genes (65): PRPS1, GRIA3, KLHL13, ZNF57, UBE2L3, ZSCAN5A, ZCCHC12, CYP24A1, ZNF569, ST13, PORCN, MAGED2, G6PD, BCR, RAB40B, DIRAS1, SLC7A4, SMIM45, KREMEN1, XBP1, JOSD1, TMEM38A, ZNF512B, VSTM2L, UTY, ZNF229, PGK1, PABPC1L2A, SH3KBP1, ZNF91, SLC24A3, ZNF780B, KLK10, CELF5, HLCS, ZNF610, OTUD5, AP1M1, ZNF14, LONP1, ATRX, ZNF682, CCNP, ZC4H2, SLC9A6, HDAC5, ZNF835, SLX9, GP6, ZNF66, RNF128, CACNG7, PWWP3A, MED26, BCAS4, ZNF530, ZNF587B, FGF13, MAGED4B, ARMCX3, GART, GDAP1L1, ZNF814, TBCD, CORO6
Column: elife-70779-fig8-data2.xlsx-Raw_enrichment_results-Unnamed_2306
Caption: of the adjusted p-value of each term. See also Figure 8—source data 1 and **Figure 8—source data 2**  Enrichment results of the genes in the consensus module (colored ‘turquoise’)

Genes (63): ADARB1, GRIPAP1, IKBKG, DRICH1, ZNF626, ZC3H12B, CHIC1, RDH13, FITM2, TRO, HROB, ZNF582, NAA20, EPS15L1, FZR1, SLC5A3, PRPS1, L3MBTL2, RPS6KA6, ZNF77, ZNF180, THOP1, PEG3, RASL10A, KREMEN1, DYRK1A, TTI1, ACSL4, DOK5, FAM156A, PLD3, ZNF570, PGK1, SIN3B, PGRMC1, ZNF675, SLC6A4, SEPTIN3, LDOC1, FGF13, QTGAL, ZNF430, EIF1AX, XIAP, CACNG8, ZNF551, YPEL1, TBCD, SAMD10, ZNF528, DNAL4, APC2, TMEM38A, ZNF814, EBP, MLLT1, ADNP, ZNF780A, TMSB4Y, ARMCX2, ZSCAN1, TMEM191C, VSIG10L
Column: elife-70779-fig8-data2.xlsx-Raw_enrichment_results-Unnamed_2307
Caption: of the adjusted p-value of each term. See also Figure 8—source data 1 and **Figure 8—source data 2**  Enrichment results of the genes in the consensus module (colored ‘turquoise’)

Paper: PMC9005191 (part 147 of 167)
